Paper: PMC10152005
Gene lists read by software from the paper's tables and supplementary files (Rummagene). Names were converted to human gene symbols, whatever the organism studied; row order is not kept.

Column: 12920_2023_1522_MOESM2_ESM.xlsx-BMCSuppTable-Unnamed_2
Caption: while the genes involved in term and preterm SF were predominantly upregulated. For SI, 9**2**  Additional file 2. Supplemental Item 6, a list of all differentially expressed genes with P-values < 0.05
Genes (2018): GAPDH, CLHC1, DRAP1, GOLGA6L9, TLE3, DENND2C, PPCS, C1QTNF1, ARID3A, UBXN4, PRPF6, NPIPB11, STX17, TOMM20, ADAM15, RABL6, NHERF1, CALCRL, MFSD2A, NRXN3, ITGA5, SIN3B, FAM107B, ZNF777, SLCO2A1, CTSD, HNRNPA2B1, TUSC1, ATRNL1, SPON2, HSP90B1, ACTN4, CSRP1, PSMB6, TRIM29, SERPINE2, PSG2, DLG2, ANKRD36, MYH9, SRSF3, ZBTB38, PAPPA, ABCA10, FOLR1, ARHGEF26, MYEF2, RYR2, PSG1, IDO1, ABCA13, INHBA, GK, PLCZ1, HDGF, MYL12B, SLC25A1, MKKS, NPY4R, MMP14, GH2, NMT2, EML2, SRGAP2, ATF4, CIRBP, PEF1, MTFR1L, APOL1, EMC7, PEDS1, VPS13A, IGFBP5, PGF, RRBP1, CRK, KDM4B, GPATCH8, ZIC5, RPS25, PDE10A, BEX4, ZNF543, TSPAN3, SLC6A2, GON4L, LITAF, RTN3, QSOX1, SLC25A3, STING1, RAB31, STX7, TECPR1, RAD54B, ANKFN1, PEX19, SLC5A12, KDM2A, FMR1, PSG9, ZNF577, MACROD1, HECW2, UBR4, ELOVL5, PIGT, MT-ND1, MTHFD2L, HOPX, DSCAM, ST13, RBM22, H1-0, NDFIP2, IL2RB, TAF3, RNF11, MATR3, SMG6, LTBP3, PAPPA2, CENPB, NCAPH2, GABARAPL1, GSR, COMTD1, TMED4, NECTIN4, RTN1, ARHGDIA, SNX8, SMIM5, WFS1, TRPA1, SLC20A1, BRMS1, DGKI, GDI1, SAXO6, ABCA9, SERPINB2, TEAD3, EIF3D, BCAP31, PTS, PSCA, EIF4H, XIAP, HNRNPUL2, CFAP47, ZYX, FASTK, ISLR, DEPDC1B, RPS19, CROT, SLC16A4, MARK3, ILF3, LIPJ, PPP1R15A, EMC10, UROD, LUC7L3, CASP10, PSMD4, FAM114A1, ENTPD1, AKR7A2, MSN, PSMD11, DEPP1, MAP3K9, MFSD12, KATNBL1, DSTN, ZNF292, EMC3, NUDCD3, ITIH5, ARSI, TMEM33, NIPAL3, ST3GAL4, IST1, PLAU, AARS1, CDH12, ULK1, BANF1, SARS1, AMPD3, AKR1B1, RHEB, TMEM184B, CASZ1, TUBB2B, TRIP10, MAP1S, COL4A3, RBM10, SPEN, CORO6, MCM3AP, MMP20, GAS2L1, TDRD1, PHF2, YARS1, PFDN5, TMEM43, DMAP1, IPO11, ARSD, TMEM232, METTL9, AMOTL2, FAAP100, CERCAM, UBE2G2, ARFRP1, AFF1, INAFM1, VTI1B, RPL39, UBE2L3, EXOSC8, SERINC3, ADAP2, ISM2, MDM4, CFI, TNN, SEL1L, ATP6AP1, P4HB, PROM1, RPL28, BMS1, LAMP2, CHMP2B, ATP6V0E1, FAM20A, ZNF862, TANK, TNPO1, MC2R, SHC4, METTL25, AP2S1, CTNNA3, CSF3R, EI24, WNT7A, PRKCSH, FAM156A, STK3, NUMA1, CCK, BCL6, USP27X, SF3B3, VMA21, SLC25A6, PRKD2, UPP1, CHCHD3, TMEM115, CD151, PRMT1, PAQR7, PXDN, UBE2Q2, HES2, ATP6V0C, MARCKS, PLEKHB2, SEMA3D, KRTCAP2, TMEM106C, TAGLN, CLMN, C6orf89, YWHAB, ANKRD18B, HLA-A, TMEM71, C6orf62, SET, PDGFB, TIPARP, GAA, NFE2L1, ZMAT4, GPS2, RPL35A, NSG1, HBG1, SLC30A2, ATM, MMP23B, DAPK3, PIP4P1, NOMO2, TRABD, ELAVL4, AHSP, SF3B1, SLC2A4RG, FAM32A, HSPA2, CAPNS1, RUNX1, RBM44, EEF1G, PIP5K1A, RNF213, SMAD2, ZNF81, TRIP11, CRYBG2, RMDN2, PDE11A, UCK2, SAAL1, ASPN, S100P, MBD3, LGALS3, CD38, PPP1R15B, KMT2C, B4GALT1, B4GALT4, SLC6A15, TAX1BP1, FAF2, TRAM1, GSTZ1, TOLLIP, TTC7A, MT-ND4L, DOCK7, CPSF7, ZYG11B, EVA1B, PKIG, EWSR1, DDX42, CCDC66, DYNC1I2, TGOLN2, CITED4, PTMA, BCR, RGL2, ZNF518B, UBXN1, BAZ2A, HBA2, RAP1B, ITPKC, GLG1, MON2, SEC62, ACVRL1, RPL36AL, PABPC4, CCR1, ATG9B, ZXDB, FKBP4, MT-CO2, SCCPDH, NME7, TOB2, HDLBP, PAM, PLIN2, PNISR, SESN1, PRCP, SRRM2, DLX5, LOC102724023, IFI6, RBM39, DUSP16, PNMT, PTPRU, POU3F1, CCDC6, LRRC63, CCDC85B, SLC2A1, DSP, TINCR, STK26, IGFBP2, KIAA0040, FAAH2, CGB3, GOLGA5, UBE2E1, RAP1GDS1, DPP7, POLA1, BLTP1, IFI16, CLMB, ATG4B, SYT12, POGK, ALDH3B1, RETREG1, ENDOU, ZNF397, LYPLA1, LMOD1, CAMK2G, MT-CYB, DAZAP1, ALPP, LECT2, SSR4, SEC14L4, CCDC88A, TYMP, BNIP3L, APLN, HSPA5, GLDN, ACKR2, APOL2, YTHDF3, SACS, PSG7, METAP2, PGAP3, RPL30, RAD23B, CDYL2, PUM1, RYBP, FURIN, MCM9, AOAH, HTATIP2, GOLPH3, ZFAT, TREML2, MAGI3, HRH2, MAP3K13, LGALS13, TERF2IP, RHBDF1, ZSCAN18, RTF2, CCDC110, SECISBP2L, LGALS14, EBF3, RBM12B, RAB3B, DGKZ, LMNA, KHSRP, KIF22, APMAP, MAP2K2, SEMA3B, NXF1, ACTG1, DAZAP2, CALM1, COL1A1, CSNK1A1, ADD1, MAN1C1, DYNC1I1, PCED1A, NR2F2, BCCIP, OTUD7B, HEXIM1, TAF15, SSRP1, LRIG3, CREBRF, FLT1, NASP, JUP, MCL1, CLEC7A, AZIN1, RABGGTA, PTGS2, ZMAT2, MYH15, NIBAN2, DNAJA1, CEP57L1, PTPRQ, C1QB, PIWIL1, DYNC1H1, SMARCA4, SIKE1, CD164, ABCB1, SCML4, RGS1, C1orf115, SNX6, SLC7A8, FOXO3, PWWP2B, PCBP1, ATRAID, SERINC5, SLC12A6, UQCRFS1, PRR12, RPL11, MRPS5, TACC2, TNFRSF1A, DENND2B, INSR, SLC39A1, UGP2, HM13, SNX30, ANXA11, HCFC1, SRSF11, CHMP4A, NDUFA13, AR, HECTD1, COL6A3, ATG9A, CLK1, IMP4, XRCC5, SIL1, TRIM44, CMAS, DIP2B, RAB6A, YWHAH, CNTN1, COL4A1, TRAPPC2L, SFRP4, PGR, TMC3, POLR2L, ALYREF, CDH26, TGM2, ENG, CBX4, CLIP1, ACVR2B, EFCAB5, PSMD1, CTSZ, KIF2A, ARF3, RNF10, SQSTM1, RAD21, WFDC2, AUP1, MCRIP1, FSIP2, PLPP3, MGA, MTSS1, FXYD5, SERPINB13, FBXL2, PLSCR1, TPI1, AHR, PPM1A, TMCC3, FKBP9, ZNFX1, RPS13, IRF1, FSIP1, EHD3, RPS4Y1, STK17A, INPP5B, ATP2B2, SPOP, FOXP2, DNMT3A, NOSIP, RXRA, ARF5, TPPP3, SUPT6H, SLC25A36, CBX6, ING5, TGFB1, CENPP, NUCB2, PTP4A1, SIGMAR1, CSF2RB, SLC19A3, RNF19B, SNW1, LRRC8E, GNG11, SYNGR2, FHDC1, PSG6, ACOX1, RANGAP1, HK1, SLC7A2, CPT1A, HSD11B1, CRIM1, TMEM208, DDX24, MTMR10, RPS27L, SLC38A10, NCLN, C3orf62, GIPC1, TVP23C, CROCC, GPC1, DNAJB1, SH3PXD2A, TOR1AIP2, CHID1, IER2, POLR1B, COL6A2, MORF4L1, MGAT1, AP2M1, FREM2, PHLDB2, ABCA6, RGPD8, HSP90AA1, SRSF5, SF1, FAU, IGF2BP2, SERPINE1, VKORC1, TCIRG1, CALCR, ATP5MG, SIRT7, IL10RB, SIAH2, ZCCHC17, DNAJB9, TSPYL1, ASH1L, DPP9, BCAM, IQGAP1, FAM13B, CXCL1, SEPTIN11, C2orf72, TMEM59, OLAH, ABCD1, SEM1, BRD2, PSME1, LGALS1, ANTXR2, LMAN1, ATP2B1, HCFC1R1, C4orf51, AEBP1, ST8SIA6, RARA, NAPRT, ZBED1, ITGA2, RPL3, TTC1, ZFYVE28, COL1A2, KAT8, ANP32B, MCPH1, SCAF11, ZDHHC16, CLIP4, POLE3, LMO2, STK32A, TMUB2, GH1, COQ4, LMO4, ATP2B4, USH2A, PI4KA, POTEE, CRYBG1, SAFB, IK, PAK1, SCN3A, HSD3B1, ABCG1, BRPF3, SOWAHC, FGFR1, NEK1, CFAP210, ZNF143, ADIPOR1, FLT4, ENPEP, TBX2, SMURF2, CCNI2, CIMAP1B, EFTUD2, SRSF2, NDUFV2, LRP11, TCF25, EEF1D, VASN, RPL9, DNAI7, MAP7D1, NRBF2, GPC3, FSTL1, PIGN, PHAF1, DNAJB2, CADM2, SKIDA1, ATMIN, ATP5ME, EIF2B4, ABHD12, LYN, CRIP1, SYNPO2, NAPA, RPL32, ITGB1, NR2F1, RUMY1, ADAM22, PLA2G4A, GNLY, ACBD6, CYP19A1, RCN2, COL22A1, MXRA7, SMIM21, USP36, GNA11, KIF3A, TRA2B, WDR13, STAT2, TUBGCP6, SUPT5H, TMEM120A, BAZ2B, PPDPF, SI, CSRNP3, STT3B, STK40, TSC22D1, PGCKA1, EPHA4, TFE3, APH1A, CAV1, MIEN1, ALDOA, CIRSR, TNS3, GATAD2A, PXDC1, ST6GALNAC3, SMIM3, KCNK6, RECQL5, NFIL3, ATP1B3, CNEP1R1, SELENOS, NPDC1, EHF, RSRC2, NECTIN3, NDUFAF4, RGPD5, EPS8L1, PSG11, ITPK1, CSDE1, GPX3, AP1M2, KDM4C, PEG10, CEP295NL, NDUFA11, GCN1, FN1, MAP7D3, ZNF841, EIF1, STXBP4, ADHFE1, ETFB, RHOT2, MARVELD3, OGFOD2, FSD1L, DUS1L, KNL1, STAT3, CNTN6, EFHD1, POLG, PKM, CDH8, OTUD4, RIOK3, PRPF19, SMC1A, SAV1, IGFBP4, CGB8, LNPK, COMT, ARPP19, GRAMD1A, CLTB, ZNF678, SAP25, SETD7, FOXO4, PHF13, CAP1, PDK4, EIF3A, GSTP1, CEBPB, PPARD, STXBP2, IFT81, TLCD5, MAP2K7, COL25A1, SLC39A6, RAPGEF6, HBA1, CCL3, GDE1, PCBP2, FMN2, COPS9, KDELR1, TBCA, STX11, BASP1, LPIN2, EEF2, XAGE2, SCIN, CCSAP, TPT1, APP, C1orf159, KISS1, CTSL, GPX4, SPINT2, SNRPB2, RHOB, LIMCH1, CSHL1, SPG7, FKBP2, SHISA9, NDUFS6, ESAM, MRPL12, LRRFIP1, RP1, IGFBP1, CD200, ARL6IP5, NBPF10, YIF1A, DCN, CTTNBP2NL, NIF3L1, GAN, ETV3, SOD1, TSLIG3A, CMTM6, MGME1, XKR4, STRA6, TACC1, ARHGAP1, COASY, IRF4, PSG8, ARF1, USP44, CLDN5, ZFHX4, COX4I1, LAPTM4A, CTSB, BCORL1, H6PD, ACP2, CTCF, CD320, BZW2, DMWD, AMOTL1, FHL1, DNAJC3, TUFM, SVBP, FRZB, NOP53, CRPPA, ROGDI, GSE1, FAM219A, SAT1, TNKS, RPS6KB1, MED12L, EVC2, SLC2A11, CCDC69, C18orf63, GPRIN3, DDX5, DTNB, GIGYF1, STK25, SRRT, DSG3, BRINP2, PSMA4, NT5E, CCDC47, PTMS, DDX27, XBP1, PSME2, PGRMC1, DNAH7, CNTNAP5, ANXA4, PTGES2, CYRIA, GPNMB, NCOR2, BOLL, LGR4, MYL9, GBA1, UBA52, FASTKD4, SEC24D, TUBA1A, KNOP1, H2AJ, VGLL3, RAB7A, RBM5, CEP128, EP300, VIM, TMEM214, PTPN4, C14orf39, MAPKAPK2, ARSA, SERP1, GGA1, ACTN1, SRP19, TMEM18, LGSN, MS4A18, MICAL1, GDF15, EGFR, SLC17A8, ABCE1, CTDSP1, SUPT16H, RMDN3, C1QA, UBE2M, PICALM, SLC7A5, MCFD2, MACROH2A1, PRLR, SIAH3, ANXA1, RAB11FIP5, PRELID3B, LRRC47, ZFP36, MAP3K4, ANKRD1, IMPA2, SELENOT, RPS6KB2, GATA2, CD63, ADAM12, ARL5A, ABCC4, WASF2, BRCA2, HNRNPLL, TNPO2, MTURN, PPM1G, SNX17, PLEKHA7, PGAP6, PTBP2, LPAR4, CEBPA, SGK1, ZRANB1, TFRC, ATP5MJ, CPPED1, HNRNPK, CAMTA1, THAP6, RAB11B, DNAH12, CABIN1, GPX1, AKAP12, RBX1, ANAPC5, MRPL27, MMP15, GOLGA2, AP1B1, MNT, TTC21B, FAM50A, FNDC3B, HS3ST3B1, MORC4, HNRNPAB, CNOT4, SLF1, LONRF2, LMO3, MUC15, S100A9, SLCO4A1, PSD4, BNIP1, HMGCR, CAVIN1, SSU72, SLC7A4, CPZ, SLC6A14, PHOX2B, PCNX2, NEURL1, MT-ND3, MAGEA10, GCM1, B4GALT6, KPNA6, RBM3, PTPN12, EIF3CL, ZNF655, FBRS, RPL12, SELENOF, PKP3, VDAC2, RLF, XAGE3, ITPRIP, CLIC4, OAZ1, ADGRG6, PUF60, TECR, SYT7, FAM13A, PTPRA, ADGRB3, MKNK2, HDAC1, ATP6V0B, HSPB8, SNX10, GYG1, PDZD2, PTPN22, HPGD, CLIC3, HNRNPA0, ATP5PF, ARRDC3, EIF3L, TBC1D5, EIF6, AKAP17A, GRAMD2B, ECH1, STEAP4, TCAF1, JAM2, CACNA1C, ABHD17C, CENPE, MMADHC, SLC5A6, NEDD9, IFI30, PELI2, PLCL2, TPM4, S100A11, RSPRY1, PSMC6, MAP2K6, STX16, OSBPL1A, EDF1, EIF3H, ANKRD10, ZNF611, KRT18, NOL8, TCOF1, LAMC1, NHSL3, RAB1A, NDUFS8, RPLP2, SFPQ, MEGF10, F13B, CRH, ZNF106, SDC1, GLRX, SLC18B1, SCEL, BICC1, NUCLEOLIN, PRRC2C, STAT5B, PRDX5, SHARPIN, YTHDF2, SF3A1, TMSB4X, VAMP2, RASA1, ASPSCR1, HTRA1, TCIM, CRIP2, TENT5A, TCHH, UBE2D3, RNF112, SNRNP200, VPS26C, CTAGE1, SDCBP, ABHD14B, GADD45G, CSH2, FBLN1, XAF1, HBG2, CISH, TPM1, GDPD5, EVI5, HNRNPM, MMAA, ORMDL2, CCT7, AFTPH, TPRG1L, PSMD2, CENPI, PURG, TFPI, SLFN14, RNF25, SPTLC3, CDC50B, NDUFS1, IGF2BP3, ZNF468, DCAF11, UPF2, SF3B2, STX3, PRR5, PPP1R14B, FAM53C, PWWP2A, ERBB2, POMGNT1, CNOT12, LPXN, MRGBP, PHIP, RNF170, PRG4, TMEM131, PPP2CA, FNDC3A, SLC23A2, CEBPG, INPP5K, SLC4A2, SPATS2L, TMEM243, ANGPTL4, SBDS, ACSM5, PDE1C, ADAMTS1, RAB12, B4GALT3, ELK3, TMED9, FTL, RHOC, PTTG1IP, GORASP2, FBXO28, CLEC4D, CALR, HSD17B1, UBR1, CASP4, SYS1, SURF4, HERPUD1, NFKB2, TCF12, RBMS1, NBPF20, GCFC2, CALU, MED18, EOLA2, PCDH12, TKT, WDR64, REEP5, FOS, SRSF4, KAT6A, TRIR, FAABTP, TMED3, MPC2, PRG2, MALRD1, SH3GL1, NAGLU, ZC2HC1C, CGB5, OOSP1, ANO3, PIAS2, MMS22L, PRMT2IP, FBXW5, PERP, HS6ST3, BIRC7, BCLAF1, SEMG2, ADGRV1, SH3BGR, NSUN5, KCTD16, ZNHIT1, TIMP3, CDC42EP1, HMGB3, POLR3G, PRMT3, TNFAIP2, PRSS8, H4C3, KRT8, COTL1, ESR1, ZNF554, HIRIP3, CHCHD1, GALNT1, ADAT3, CORO1C, AP1G2, SPP1, RPSA2, GABARAP, TAF13, TMEM106B, ITGA3, CCDC178, LRP10, TMED1, SRP72, DUSP1, UBE2A, SFR1, TAF1C, UCHL3, C1orf35, RTP1, BTN2A1, APAF1, SLC35E1, ASPM, RPL36, CD24, GET4, CSH1, LAD1, POGLUT3, ADAM19, SYNE2, RPP38, ATP5MC2, PROCR, BGN, RPL6, SBF1, TRAPPC5, XPC, EEF1A1, SETD2, SVEP1, TBC1D2B, PLEKHA1, TMED10, PLD3, SLC40A1, PARP1, TAF1A, GPR107, CEP55, GOLIM4, DZIP3, STRBP, TMX2, MLLT1, TOX4, CLASRP, GOLGB1, EXO1, EHBP1, UQCR10, FANCB, DMGDH, ANXA6, TBX3, PALS2, RHOBTB1, ACP1, SYNPO, SYNJ2, CNPY3, LAMP1, NUCB1, UQCRC1, ZBTB7A, EML5, MT-ATP6, CDC27, BCL11A, CCNL2, LMAN2, LRPAP1, S100A13, H1-2, TRIM9, SPEF2, S100A6, RPL8, TAF9B, BPTF, PSG5, ACTB, IRAK4, TGFBR3, ZC3H18, TIMP2, MRPL54, FLNA, KIF15, SPART, SPINT1, RALY, TPTE2, TMBIM6, SURF6, PSAP, GM2A, AHCY, KANK4, BACE2, INTS7, EFNB1, OLFML2A, SYF2, WDR86, FAM174C, ARFGAP1, FCGR3A, LRRC72, FAM3A, CRAT, MRPL30, DHDDS, CCDC175, SYCE1, NENF, RALGAPA2, USP2, RABAC1, MESD, PON3, TMA16, NFATC2, DCAF4L2, ARHGAP26, PANK4, CCZ1, KLF5, RTF1, SMARCE1, DAG1, ZNF117, GBGT1, UBE2B, STARD10, LRRK2, RIMS2, ZNF593, ZNF385D, NBPF12, RPL13A, PTOV1, TAPBP, LEP, WRNIP1, SH3GLB2, DDRGK1, YIPF3, TRPV6, NACA, TMEM141, UBE2Q1, MAN1A2, AMPD1, GSN, MYLIP, NFKBIA, YY1AP1, SEC11C, WWTR1, RUFY2, CASQ2, MAP2K4, BRI3, ERV3-1, BMP1, PTGES, CREB3L2, UTP15, MACROD2, GATD1, CHPF, NMT1, KCNJ6, SYCP2L, GAS1, DVL3, RPL13, LMTK2, PSMC3, UBC, ENO1, DUSP19, PBXIP1, GPC4, AP2B1, RPL10A, MYLK, ITM2B, OGFOD1, GRIPAP1, AOC1, REEP3, GOLM1, RAB30, LIMS4, FBLN2, VSIR, SYCP3, ZFP30, PSMD7, ERRFI1, ARSK, EXPH5, ZNF726, RPL29, BRMS1L, UFL1, UBE2H, LAMB2, ELOB, UQCRB, TRHDE, CCNI, PSG4, ARCN1, MYL6, PSG3, TNS1, NDUFA2, ATP5PB, TRAM2, RBBP6, SLC16A3, FAM114A2, TM9SF4, CXXC5, EPAS1, CAPN6, PITPNM2, RNF167, DAPK1, EOMES, IGSF3, ZNF395, THBS3, SPECC1L, SH2D5, MYBL1, MZF1, CRYAB, BAG1, SEMA6A, TAGLN2, MEX3D, USP9X, C9orf72, BAP1, CGB1, MTMR9, RPLP1, COBLL1, CHD4, FBXL3, RAP1GAP, TMEM74B, VEGFB, RAB13, PFKL, DAPP1, RBM42, NKX3-1, APLP2, CGA, CHSY1, FPR2, MS4A4A, LRRC69, PICK1, KDSR, DCDC1, STYXL1, EXOC7, PSMD8, CUEDC2, ATP5F1D, TUSC3, RPL15, EZR, RGS17, YPEL1, INSL4, SPSB3, DCAF16, PTH1R, SLC2A12, ETF1, ZFP91, HSP90AB1, CREB3, KMT2A, TRAPPC3, DNAI3, GJC1, CALD1, HSD11B2, LZTS3, MMAB, PIK3AP1, MAP1LC3B, SYMPK, CNTNAP4, NCAM2, CD248, PDAP1, POSTN, DAB2, GOLGA4, TFAP2A, ANKRD11, CHD8, CDK5RAP3, FGF1, INTS1, DEK, PRKAR2A, MAGEF1, TRDN, PRELP, SUN3, MAOA, ACOX3, KLF4, MYNN, CARHSP1, SLC43A2, LAMTOR5, MT-CO1, CIAO2A, SLC9C1, NOM1, PIWIL2, C8orf34, KRT19, HP1BP3, GTPBP4, JUND, CD55, NPNT, ADAM10, ARHGAP15, ADGRE5, PIK3C2G, PLXNB2, ADIRF, IKZF2, ADIPOR2, TCEA3, AP3D1, EBI3, TPTE, FBXO43, RAVER1, SLC39A7, RAI14, WDR45B, B3GNT3, QARS1, AHNAK, TOM1, USP51, MZT2B, CSPG4, MEIS1, ISCU, DENND2D, CSF1R, COL4A6, BRD4, NDUFA1, TMPRSS11D, RPL41, CD46, PDLIM2, SIAH1, GRINA, PEX11G, DCX, LIFR, LRTM3, HMGN3, ADAMTSL4, AASS, TTC7B, GHITM, AAK1, ASAH1, RPS5, GALNT2, CD99, TPP1, PLOD3, PSMD13, TNS4, C10orf90, PLEKHA6, IL11RA, ZBTB11, CPM, NIN, FERMT2, FKBP15, ACTR1B, FAM43A, THADA, DSTYK, ATF3, CCNDBP1, RPN2, RNF4, AADAT, CADPS, SGTA, MGLL, OSBPL9, ANKLE2, ADH6, AUH, MUC1, RUSC1, PTPRF, HNRNPC, PKIB, TAF7, KLHL28, TNIP1, RNPS1, HMGN1, CANX, GSTK1, EHBP1L1, SPTLC1, CACNA2D1, NKAIN3, BIN3, CSGALNACT1, RGCC, HEBP2, ERVW-1, PTPN14, C12orf43, RNF40, SPATA6L, FDX1, PDLIM5, ARFIP1, TMEM40, CLEC6A, LYPD5, RETREG2, H2BC5, PRKCH, RPS24, RBM25, EIF4G1, SLC15A5, SEPTIN6, CDKN1C, PLEKHN1, ACIN1, GMPPA, ATOX1, RAB1B, OS9, EML3, ZNF681, TMEM106A, ST3GAL6, FAM169A, EIF2S2, RPL18A, TPP2, TMEM14C, RAB2A, PFN1, ARL6IP4, PARK7, KIAA0232, H2BC12, DUSP4, UTP18, TBC1D10B, PLXNB1, COL17A1, SERINC1, ENSA, GRN, PRDX6, ZDHHC1, STEEP1, NDUFV1, DYRK1A, OR2T8, TLE5, CYP11A1, RSL1D1, KMT5B, TM9SF1, CNBP, ARPC2, SLTM, GANAB, ARL6IP6, DCTN1, ATP6V1H, MCCC1, PLEC, RGPD1, FRMPD2, PRL, SZRD1, DACH1, CAPS, MRPL28, MC1R, MEPCE, HTATSF1, TRIM28, C1QTNF6, LIMK2, DNAH8, PLAC1, CES2, RPS12, TOX3, GEN1, MAD1L1, THOC7, TMBIM1, LGMN, WBP2, SORBS1, KRT7, ITPRIPL2, WRN, CWH43, RNF7, RBM8A, RHOBTB3, PTPRO, ACO1, YES1, FTH1, HOOK1, PTPRG, MGAT5, GOLGA6D, KHNYN, F11R, CTBP2, DNAJC8, SARAF, ERC1, GATA3, CD59, DDB1, DIPK2A, C2CD3, PCDH1, SLC45A4, ZNF362, LRRC32, RPS15, FSTL3, GPAA1, CLDN1, MIDN, SLC38A1, SLC3A2, CHD2, CHAMP1, PCDH15, DYNC1LI2, PAWR, ERCC6, ZNF703, CTBS, CTNNA1, ZNF83, SLC13A1, EPS8L2, PAFAH2, SMIM12, EPN1, CYB5R1, TLN1, WDR45, SLC61A1, UBE2I, PDXK, ALDH1A2, BAZ1B, GFPT1, CAST, CSMD1, SPRED2, ALKBH5, CXADR, CILK1, PLIN3, RFK, SCAMP2, GTF2F1, NOTUM, GOLM2, KCTD17, BPGM, THOP1, ADM, TFPI2, ANKRD13D, RAB24, ASXL3, MAN2B2, FBXW4, MYSM1, STC1, PTPN13, RHBDD2, BSDC1, CREBBP, PA2G4, GLRX5, SOX5, UBL4A, HLA-C, SRI, HOXA2, COX6A1, OGA, MAP3K20, RAPGEF1, COX5A, SYNGR3, CPEB2, GPHN, CFAP69, AMY1B, TLE1, IQGAP2, ANKAR, VAMP8, RBL1, ACSS1, LDHA, SETD6, KMT2B, FAM227B, ATN1, DNAAF9, CKAP2L, HSPB1, CHD3, RPS11, TOP1, NFE2L2, MMP11, HLA-E, ABTB1, MAU2, DDX23, PLEKHG3
